Paper: PMC13736943
Gene lists read by software from the paper's tables and supplementary files (Rummagene). Names were converted to human gene symbols, whatever the organism studied; row order is not kept.

Column: 42003_2026_10533_MOESM2_ESM.pdf-8-Target
Genes (11): CTCF, EBF1, EP300, IKZF1, MED1, PAX5, RAD21, SMC3, SPI1, TCF3, YY1
